Paper: PMC11331387
Gene lists read by software from the paper's tables and supplementary files (Rummagene). Names were converted to human gene symbols, whatever the organism studied; row order is not kept.

Column: WJP-14-1148.nxml-Table_1-Gene
Genes (8): HLA-B POLG HLA-A CYP2C19 CYP2D6 CYP2C9 CYP3A4 FKBP5
